Paper: PMC10564677
Gene lists read by software from the paper's tables and supplementary files (Rummagene). Names were converted to human gene symbols, whatever the organism studied; row order is not kept.

Column: 401_2023_2637_MOESM1_ESM.xlsx-Sheet1-gene
Caption: Supplementary file1 (XLSX 383 KB)
Genes (1472): CRADD, MAST2, NOVA1, DENND1A, MYL2, THBS4, COL4A4, TTC7B, ZFHX4, SP100, STARD13, PTPRB, FREM1, UTY, LDB2, IGFBP7, ROBO1, DMD, SOBP, FCHSD2, TMEM38B, FAP, DEPTOR, PDE8A, ABCC9, TOB2, SPOP, PUM2, PFKM, AIG1, CDK14, COL1A2, USP25, KCND2, RPS6KA3, FHIT, RERE, LAMB1, ANK1, ABCC5, NIBAN1, MYCBP2, PPP2R3A, SLCO3A1, ITGA1, MAP4, TNNT3, TET2, PKM, PKIA, NR3C2, RBM6, FOSB, ARHGAP18, ADD3, CD44, DGKD, MYBPC2, FAM13A, LYST, ADGRB3, ABHD3, SIK2, COMMD10, ZBTB16, ITGA6, FAM20A, CHN1, CASQ1, SNX1, HIPK3, TGFBR3, PECAM1, ARIH2, AKAP13, VEGFA, VWF, CAB39, GABPB2, ARMH3, SH3RF2, NAV2, EGFR, RORA, MYH7, RYR1, ARPC2, DENND2B, ZBTB20, AFAP1L1, RNF213, CCN2, LMOD1, LAMC1, CD36, NRAP, MBNL1, EXOC6B, MAGI1, TENM1, CNBP, ANK2, GALNTL6, TFDP2, COL12A1, SNRK, NEB, RNF150, NEGR1, NT5C2, CDK8, R3HDM2, DNM2, NAA50, TNNC2, ARID1B, ST6GALNAC3, RFX7, PRKG1, DACH1, HNRNPH1, MED13L, ELP4, SH3KBP1, PHKB, GBX1, ROBO2, HLA-DPB1, PPP1R3C, ACTN3, MAML2, FBXO32, PDSS2, SH3D19, ANKRD23, C14orf39, F13A1, STAT4, SBF2, HNRNPDL, ITM2B, TPD52L1, CACNB1, COL15A1, BCLAF1, CLIC5, PRKCH, BMP5, MITF, DENND2A, ESRRG, GPD2, OSBPL1A, SLC8A1, SLC25A36, ARHGEF12, LYN, DOCK4, DAG1, SPPL2A, TNNI2, NAALADL2, DST, RNF115, ASPH, FRMD4B, FBXL7, PRRX1, CSGALNACT1, SIGLEC1, NRDC, LRRFIP2, KIAA0232, MYOT, BCAS3, ITSN2, AOAH, LARP4, DGLUCY, CUX1, XRN1, GSN, CA3, ATP8A1, HOMER1, COL6A1, FYCO1, ATRN, GLCCI1, TENM2, FBXO11, CAV1, STEAP4, ATP2A2, ROCK1, TTC17, CELF2, TMCC1, LAMA2, CAP2, COL5A3, GPATCH8, CCNL1, RAP1A, TRIM54, FLT1, TTN, ZFPM2, DUSP1, PALMD, FIGN, CLEC2D, SON, PHKA1, PTPRG, GSAP, MAP2K6, SYNE2, KAT6B, UPF3A, LRBA, FNBP1, MRTFA, ACTA1, DIAPH1, TNNC1, SMOC2, FHL3, SBK1, USP13, TMEM120B, TNFAIP2, KLHL24, APBB2, ARHGAP42, TBC1D22A, ZNF385B, TMEM131L, DAB2IP, RAPH1, MLLT3, FSTL1, ZMYND8, SP110, LRP1, FRYL, AFF1, TMEM131, FNBP4, SH3RF1, SAT1, RERG, MT-CYB, KDM2A, RAB2A, FYN, DNAH11, ATP2B2, REV3L, EPAS1, WWOX, ANAPC16, PDE3A, RBMS3, PTPN14, SH3BGRL, KIF1B, PITPNC1, DYRK1A, PDE1A, MANBA, SLTM, CALM1, MPRIP, IKZF1, CEP112, PDE4D, RUNX1, TP63, VPS8, MT-ND4, PRKAG3, HCN1, SLC25A4, PRKD1, MAMDC2, CLASP1, ZNF91, BRAF, FOXP1, SPARC, SASH1, MYO1F, TTC3, RC3H1, COL4A2, PPP6R3, RBFOX1, SOX5, RESF1, PDLIM3, PAX7, KALRN, UBE2G1, ENO3, GNAS, RCOR3, TANC2, PBRM1, MYOF, SOX6, OGDH, RBM39, DPYD, PHTF2, PARD3, VPS13D, SETX, NEDD4, ITGA7, F8, KANTR, TACC2, COL27A1, LDB3, KCNN3, NFASC, IL1RAPL1, AKAP9, PDZRN3, CHCHD3, CHD9, N4BP2L2, GNAQ, RBM26, SOS2, SLC7A6, TAOK3, ATM, EEA1, FMNL2, CADPS2, EPB41L4A, LILRB5, SELENOP, MAN1A1, MBNL2, CALCR, COBL, MYF6, SLCO5A1, SMCHD1, LTBP4, VCAN, HLA-DRA, RASGRP3, HDAC4, PSAP, ARPP21, MLF1, MAST4, PARP14, STK10, CACNA1S, ANK3, NDUFA10, AOPEP, MPPED2, ARHGAP10, MFAP5, ATP2C1, DLC1, DENND5B, WIPF1, EGF, NEMF, BACH1, MGLL, NFIB, SLC8A3, KLF12, MT-ND5, IQGAP2, COL6A2, TBXAS1, PRKRIP1, HMCN1, PTPRJ, PYGM, PON2, MIPOL1, PNN, TRPS1, PCNT, FGGY, EXT1, DRC8, ACADVL, CHD3, EEPD1, MECOM, BTN3A1, RASA2, PTPRK, CKM, LCOR, RBM47, CHST11, SHTN1, UBE2D3, ENTREP1, JAK2, SPAG9, MT-CO1, SGCA, MTSS1, TUT4, SKAP1, STK3, FXR1, KMT2A, KCNMA1, STX7, SOS1, MCTP1, CLCN1, LIMA1, FRY, SPTB, NFIC, CCNH, HS3ST5, CTSB, XPO4, TCF12, GREB1L, RBMS1, MNAT1, KPNA3, MAPT, SEPTIN7, TRIO, ABLIM3, ACOT11, PDGFC, UQCRC2, L3MBTL4, PTEN, PGM1, ETV6, SMARCA2, PRKAA2, PPFIBP1, TRDN, SF3A3, GAB2, DENND2C, ITGBL1, MYLK2, GPRIN3, UBE2D2, CRIM1, MAMSTR, DNAAF9, ASB15, TNPO1, SPRED1, RALGAPA1, THRB, PTPRE, AMPD1, ITIH5, DISC1, PARD3B, MAOB, SETBP1, MYO1E, ARHGAP5, BCL2, ADCY9, ZFP36L1, EHBP1, NCALD, SLC36A2, WNK1, FBLN2, MYO9A, TCF7L2, XIRP2, TEAD1, PPP3CC, GAB1, TBC1D4, ZFP36L2, ADGRF5, RNF130, MYO5A, NF1, MGAT5, REEP1, CDC42SE2, RILPL1, RIPOR2, KANSL1, EGFLAM, PSME4, MT-CO3, PPP1R12A, MAPK8, CASK, CPED1, GULP1, RBPMS, CECR2, CACNA1C, KLF6, UBR5, CYB5R1, QKI, USP47, GHR, ATP2B4, HNMT, MYO18A, MEOX2, CLASP2, SLC16A10, HLA-E, TFPI, ATP2A1, GUCY1A2, MYLK4, LARP1, MSRB3, ATG7, WDR70, WWP1, GNG2, FBN1, COL6A3, DTNA, XAF1, MYH2, PPARGC1A, COLQ, STAB1, ANKRD17, ZHX3, MYO10, PCMTD1, STARD7, TPRG1, SORBS1, UBR2, PPP1R12B, RUFY3, NIPSNAP2, NSMCE2, PALLD, FCHO2, ACTG1, JPH1, PIK3R1, SYK, EIF2B3, PACS1, ATP8B4, ENG, TJP1, TC2N, ASB5, SMYD3, MET, AHI1, DOCK9, AHNAK, FGF13, CD163L1, NAV3, LHFPL6, GRAP2, PHIP, ATXN1, MYBPC1, CD2, EML4, NFAT5, HSPB8, KMT2E, MON2, HNRNPA2B1, MAF, PLCL2, SLC49A4, ADAMTSL3, EDNRA, ANKRD10, ME1, EMP1, BPTF, SPECC1, ABCA8, WASHC4, CD38, CAMK2D, PTPRC, NOTCH3, IDH2, OSBPL8, ZNF780B, PTPRM, CTSZ, FOXN3, PLCL1, CDC42BPA, GAS7, SF3B1, MACF1, GPBP1, DCAF6, ZHX2, FGFR1, DOCK8, PCM1, PNISR, PPP3CB, GUCY1A1, OSBPL6, MAU2, SPATS2, GOLGA4, CAMK1D, UBE2E2, SEMA6C, BICC1, ARGLU1, PFKFB3, ESR1, PTPN12, ANKRD28, P4HA1, HERC1, PARP8, ACAP1, FBXO40, CPQ, DAAM2, KYNU, ARHGAP6, GAREM1, UTRN, PRR16, ABI3BP, KDM5A, EVL, RTN4, TRAK1, DENND4A, EBF2, NCAM1, MYH6, TFEC, WNK2, HLA-B, RIPOR3, NTN4, HIP1, C1orf21, ACACB, ACSS2, CDKAL1, MME, SCAF11, SRSF11, RAB31, MT-ND2, PHF20, PFKFB1, SAMD3, TOX, PLPP7, EMB, COL3A1, ZEB2, NR3C1, PLCB4, MARCHF6, TECRL, CDK13, FGD2, LRRC39, EXOC6, KDM7A, MT-ND1, MLIP, DCLK1, VPS13C, TANK, AAMDC, CHD2, EYA4, COL4A3, SPATS2L, SPIDR, ANKH, STAU2, DNM1, NNT, ITGAL, FBP2, TGFBI, ANO2, PTPRD, RGL1, CDH13, EHBP1L1, CALD1, HSPB7, CFD, GPI, ARHGAP31, BEST3, FHIP1A, RAB7A, CHSY3, PYHIN1, ATP6V0A1, SNED1, TRIM55, SDCCAG8, COLEC12, LGR5, MT-ND3, CACNB2, PSD3, RBFOX2, SLCO2B1, TMEM38A, CST3, CCNL2, VCL, STAC3, NPHP1, ZNF385D, SLC38A2, ADHFE1, THEMIS, ART3, FRMD3, RBPJ, RSF1, CYYR1, TRHDE, MYLK3, CCDC88A, ASB2, RB1, ACYP2, MYH7B, RAB10, TEK, TENT2, ATP1B1, DIPK2B, FKBP5, UBAC2, GTF2IRD1, APBB1IP, COP1, LRMDA, FUS, SSH2, NCOA1, TLE4, TCEA3, CSDE1, ZXDC, COL5A1, RCL1, INPP4A, LNX1, LGMN, ACSS3, PRP4K, TPM2, NLRC5, FSD2, ATRX, ZRANB2, CMSS1, TRERF1, TCAP, DOCK11, NOS1, GADL1, CAND2, SRPK2, BABAM2, MSI2, DYSF, ELF2, KIAA1217, ZFAND3, IFI16, NFATC3, EBF1, SGCD, VWA8, VPS13B, THSD4, LPIN1, MDM2, TPM1, SVEP1, KCNQ5, TNS1, ZNF106, PIK3R5, ATRNL1, DLG2, SSBP2, HLA-C, FNDC3A, PPP1R3A, SPARCL1, BLTP1, USP54, AKNA, AUTS2, LMOD2, BACH2, PDE7B, TNS3, FAM168A, FBXL17, PICALM, COL4A5, OBSCN, PAN3, EMCN, PRPF38B, HLA-DRB1, FHOD3, CUTC, MGP, PRICKLE1, SLC44A5, HRH1, MEF2A, OLFML2B, CAMK2G, VPS13A, C10orf71, COL14A1, MYO18B, MYH9, STOX2, TLN2, ABCA5, DIAPH2, SNX6, EIF4E2, BTBD9, C3, PCNX2, MEF2C, PHF21A, TRAPPC9, TMEM117, INSR, TXNIP, LMCD1, CPEB4, SAR1B, NCOA2, SMAD3, COL19A1, TSHZ2, RBM25, LMOD3, MRC1, ABCA9, DMXL2, CACNA2D3, CFLAR, SYNPO2, TACC1, EPB41L5, SLC9A9, SEMA3C, NBEA, PCBP2, AFF3, SNX29, ANXA1, AFDN, FRMD4A, TPM3, PIAS1, PEAK1, DOCK10, ACTB, PATJ, THRAP3, NLRP1, USP6, PPARGC1B, VPS54, PLEKHA5, GTF2IRD2B, KAZN, ITGA4, TSC22D1, ARHGAP25, MARK1, ADGRE5, SCN9A, LAMA4, CCND3, DYM, SLFN12L, JUN, FILIP1L, SYNM, ARL15, MYOZ1, HNRNPU, PID1, NCOA3, UBR3, PBX1, GPHN, WDFY2, CYTH1, KANK1, BOD1L1, PLPP1, WSB1, PDGFRB, UACA, SLMAP, OSBPL9, PCDH9, ABLIM2, TRIM7, SGMS1, ERBIN, SCMH1, ATP2B1, LPAR1, RRAD, IQGAP1, PRKCQ, CYTH4, ARID2, MYO1D, CTNNA3, VDAC3, HSPG2, BIN1, TENM4, TNRC6C, COL4A1, USP32, PTPN4, COA1, PLXDC2, HLA-A, MS4A6A, CLIP1, IGF1, EPC1, RYR3, YBX3, ANGPT1, MDN1, ZFP36, LRRTM4, RICTOR, MTUS1, AKAP6, SLC7A2, SNRNP70, FTO, GNA14, PKN2, SAMD4A, MICU1, KIF13A, TNKS2, G0S2, NDUFS1, TMEM233, ZSWIM6, GRB2, ITPRID2, MAP1B, PLD1, MARCHF1, RETREG1, PDK4, TMTC1, PDE4DIP, MYL11, FBXO34, FMN1, ELMO1, FILIP1, C1R, EGR1, TMLHE, EPM2A, PDE1C, SAMHD1, EGFL7, RGS5, ANKRD36, ATOSA, TDRD3, ABCA6, LDLRAD4, ANKS1A, MYPN, ADCY2, RCAN2, PPP3CA, FCGRT, UBA2, UBE2R2, ANKRD12, MKNK1, MEGF10, HELZ, DPF3, CACNA2D1, SIK3, ITFG1, ASH1L, ENOX1, NEK1, SLIT2, PDE5A, OPTN, MLXIP, LIMCH1, PDZD2, PHACTR2, CELF1, PLEKHG1, SGCG, ZRANB3, MRC2, SLC25A12, IL10RA, HIVEP2, SGIP1, ERC1, SHROOM4, RNPC3, FOXP2, LCP2, FHL1, FGD4, SLF2, AHCYL1, CBLB, BCL6, UGGT2, GRK3, KMT2C, FER, TMEM65, ANO5, BNC2, PRRC2C, LIFR, ROCK2, BCAS2, KTN1, GTF2I, PHKG1, UBE3A, GRIP2, ABCA10, NFE2L1, TMC8, BICRAL, PLA2G4C, DNAJB1, PHLDB1, B4GALT5, RPS6KC1, CEP350, SLC12A2, RASSF4, KAT6A, USP53, RUNX1T1, MT-CO2, SUN1, AKT3, PTBP2, JUNB, TNRC6B, CPE, SLC29A2, A2M, LARGE1, SUMF1, PDLIM5, RBL2, FYB1, RAPGEF1, TMOD1, SEC31A, PLAGL1, SYNRG, FNDC3B, ECPAS, DLG1, OPHN1, CEP85L, ATP9B, TPCN1, GAPDH, PREX2, ZNF609, RPAP2, CYRIB, AP3B1, EPS15, PCNX1, ZFC3H1, ABLIM1, SRGAP2, CEP85, GPC6, KLHL31, CDK5RAP2, APPL2, PPM1B, DGKH, SIPA1L1, ARAP2, HECTD1, NEK10, MYO1B, CAST, CCDC80, GBE1, MYOM1, ZNF438, LPP, NIPBL, ARHGAP26, CLCN5, MICAL3, POU2F1, ARID4B, BRWD1, LMO7, DIP2B, ARHGAP28, SPEG, CSF1R, GRK5, ECHDC2, CEP170, JPH2, ANKS1B, RHOJ, HMCN2, RNF19A, GYS1, WDFY3, ARHGAP21, SENP6, SMYD1, GOLGB1, GLG1, INPP5D, RTN1, COQ8A, RPL3L, UBE2D1, ANKRD36C, SCAPER, PLCD4, SESN1, KBTBD12, SLC20A2, CD247, ANKRD44, MAP3K20, ERBB4, ADGRA3, FOXJ3, OGA, ASAP1, ERG, MBD5, DOCK2, TNRC6A, MPHOSPH8, MT-ATP6, CAMK2A, NR2F2, UBE2H, FEZ2, MACROD2, FAF1, TCF4, UVRAG, CDH5, ATP1A2, NEXN, CPM, VIT, BMPR2, ARHGAP29, CIITA, YAP1, WDPCP, CKMT2, CD96, TNNI1, CIRBP, LUC7L3, SMAP2, TBX15, CADM2, HMGB1, MED13, NDRG2, CFH, DDX5, CTSC, RSRP1, SCLT1, CLTCL1, PTK2, HDAC9, EVI5, LRRFIP1, STAG1, FOCAD, DDX17, MYOM3, DAPK2, NXN, HECTD4, LPAR6, COL1A1, DNMT3A, ITSN1, RABGAP1L, SYPL2, CYTH3, PAM, INPP4B, ARHGAP24, FNBP1L, MCU, TBC1D5, NEO1, COL5A2, RHOT1, BAZ2B, FLI1, HSPB1, BTNL9, SEC14L1, GSK3B, ALPK2, PCED1B, PIBF1, UBE2B, CARD11, MYOM2, BCKDHB, RHOBTB1, GNB1, HSDL2, CARD8, PDS5A, ENAH, SEPTIN6, PAFAH1B1, NAV1, MYL1, NCOR1, SLC4A7, VOPP1, ZYG11B, ANKRD11, STK17B, SETD2, HMBOX1, RIN2, HIBCH, ODF2L, CDH20, CD74, PER3, CAMKMT, NKAIN2, ACAP2, AKAP12, TRIM63, NR2C1, CTSS, MIA2, EPB41, AUH, FOXO1, AGL, ARB2A, IKZF3, SETD5, AGBL1, USO1, ABCA1, RASAL2, TXNL1, ADAMTS12, OGT, MAPRE2, TNNT1, ITPR2, FOXO3, FN1, NREP, G3BP2, SMG1, FLNC, BMP2K, SPTBN1, SYNE1, PAG1, ELF1, AHCYL2, PLCB1, AGAP1, ZFHX3, CCN1, HSP90AA1, MYOZ3, IBTK, ST6GAL1, RAPGEF2, COL21A1, PADI2, SLIT3, COBLL1, MRTFB, ALPK3, RBM24, USP15, MFGE8, MAP4K3, BDP1, NRP1, MAGI2, SLC38A1, ZCCHC7, MYL3, B3GALNT2, GMPR, RASGRF2, HERC4, AP2A2, UNC13B, ARFGEF1, MSR1, ANKRD26, MAP4K4, SRRM1, GBF1, IMMP2L, SACS, NKTR, ADAP2, SLC24A3, MALT1, NFIA, SYTL3, DDR2, FLRT2, CCDC91, SHANK3, COMMD1, TMEM182, PDE7A, PPP1R9A, ANTXR1, EPS8, ANO6, DCBLD1, MYH1, TTC28, CMYA5, R3HDM1, MFSD11, EXOC4, MB, YPEL2, JMJD1C, PEBP4, PPP1R27, MTMR3, GAS2, PKP4, ADGRL4, MYO9B, ZNF638, RNF144B, NBEAL1, ANO1, SRL, MS4A4E, CLMN, ATP1B4, DPH6, VIM, LRRC2, ZNF532, DCN, CORO6, P2RY14, ACTN2, PRKN, STIM1, WIPF3, MKLN1, DAPK1, SNTB1, ATF7IP, FOS, ITK, ARHGAP15, SVIL, TBC1D8, CNTRL, SCN4A, BMPR1A, PPM1L, ZMYM2, ZNF292, TIMP3, EPB41L2, CRYAB, WARS1, ADK, TNIK, IGFBP5, ACSL1, GOLGA8A, APP, TPR, RALGAPA2, PLEKHO1, GALNT18, DES, CAMK4, CPEB3, ZEB1, PIP5K1A, ITGB6, C1S, AMY2B, IFRD1, B2M
